Paper: PMC3833974
Gene lists read by software from the paper's tables and supplementary files (Rummagene). Names were converted to human gene symbols, whatever the organism studied; row order is not kept.

Column: pone.0080080.s003.xls-Sheet1-Table_S2_Overview_of_genetic_factors_in_PARSIFAL_and_BAMSE
Caption: SNPs in 29 susceptibility genes for childhood allergies have been genotyped in these datasets (**Table S2**)  Overview of genetic factors in PARSIFAL and BAMSE. An overview of 188 SNPs , representing 29 genes, genotyped in PARSIFAL. Overlapping SNPs (n=110) between PARSIFAL and BAMSE are indicated with “1” and used for gene-gene interaction analysis by MCFS and ROSETTA.(XLS)  Click here for additional data file
Genes (28): TNC, TLR3, NPS, ADRB2, TLR1, IRAK3, TLR4, TLR6, IL4, TLR5, TLR7, TLR9, IL13, MT-CO2, GSTP1, TLR2, STAT6, NPSR1, ORMDL3, SLC11A1, CCL1, COL6A5, TLR10, RORA, CCL26, FLG, IL4R, CCL18
